Paper: PMC8960414
Source: Rummagene, which extracts columns of genes from supplementary tables. Genes are given as human symbols even where the study used another organism, and not in the table's order.

Column: 41380_2021_1097_MOESM17_ESM.xlsx-Character_GetROIs_Result-Unnamed_2
Caption: insight and evaluation, which is automatic without deliberate analysis [88] (Fig. 3B, Supplementary Table **S14**)  Supplementary Table S14
Genes (215): DCC, THEMIS, CCDC39, UFD1, SETBP1, LRRTM3, PCSK2, FARP1, RXRG, MTA3, CDH13, UBL3, ATXN1, CLMN, HLCS, CREB5, PLEK, RPL39L, AP4B1, EML4, COL2A1, ACAD10, PHETA1, BRSK2, NRXN1, PTPN22, PLXNA4, OR5I1, TMEM168, PLCB4, KCNG3, CPNE9, OXER1, SOBP, AK3, TBC1D1, CYP2C18, MCPH1, GNAO1, KDM4D, DAAM1, CDKL5, C22orf39, ABCG1, GLRA2, MEF2A, FRMD4A, GULP1, PPFIBP1, OSBPL10, SLIT1, TLR8, FMNL2, TNFAIP8, RAMP1, GABRA4, PIK3R1, TERF1, RIPOR2, BLCAP, KCNS3, GIN1, MAGEA11, MS4A3, IGSF1, SAMTOR, TCTN2, GPA33, PARL, RSBN1, GFI1, RALB, CCDC91, NPFFR1, EMP3, CHAT, STXBP6, IGSF8, LRTM1, POMT2, TMEM116, ATXN2, RUNX1, NXN, CUZD1, CHST9, LMCD1, HABP2, EBF3, LRP1B, MKLN1, DMRT3, DAB1, NPS, TMED2, MAN1A1, MATN3, TNFAIP6, KCNH8, UNC5C, GCOM1, CHORDC1, RCBTB1, CNTNAP5, EGFL6, TASL, PAM, TCF15, GDNF, CALD1, PRKD1, NOS1, STK24, SGCZ, LGALS2, DDX55, HIRA, CUX2, MCTP2, CWC15, ABCC4, AVEN, TMEM132C, COX7A2L, MYLIP, CSMD1, HAAO, ATP6V0A2, UGDH, MTPAP, SOSTDC1, MTMR14, MYO16, TFF3, NTRK2, CAMTA1, POU6F2, TMEM143, CD300LB, PTPN11, SHH, SLC14A2, KDM4C, PRKN, MAGI2, NPAS3, ABHD2, MPRIP, EXOC4, PGLYRP4, TAFA2, ARL6IP1, SLCO3A1, CNTLN, GTF2H3, DCLRE1B, UBR4, PTPRT, RAB3IL1, DGKB, REG1A, C10orf88, ALDH2, PGRMC2, SYNE1, SAMD12, ZBTB20, FAM24B, FAM170A, LIPC, EML1, ACOXL, TAPT1, FAM107B, CTNNA3, DIPK1A, ZNF385D, LSAMP, NAALAD2, FRMPD4, LUZP2, RGS7, SIPA1L3, RALYL, SMG1, SLC13A3, PLEKHG2, HSD17B4, PARP8, PMM2, ARHGAP22, CYP2C9, CSRNP1, PRICKLE2, NR3C2, SLCO5A1, GJA1, MAPKAPK5, OCM2, NOX4, VWA5A, UTRN, MACF1, EVI5, IWS1, EYS, WDR93, CTNNAL1, FSCB, DDX60L, SRPX, SH2B3, WDR35, COL27A1, COL25A1

Column: 41380_2021_1097_MOESM16_ESM.xlsx-genes_results-Unnamed_3
Caption: Supplementary Table S13
Genes (64): MTMR14, LRRTM3, PRKD1, CWC15, RPL39L, SLC14A2, GLRA2, DIPK1A, SOSTDC1, FRMPD4, LMCD1, MYO16, LRTM1, CPNE9, CDH13, NAALAD2, MAGI2, PLEK, GFI1, KDM4D, CTNNA3, DMRT3, NPAS3, ATXN1, SIPA1L3, SETBP1, NPS, RALB, IWS1, FARP1, OR5I1, BLCAP, SMG1, PTPRT, CCDC91, HSD17B4, EML1, TNFAIP8, THEMIS, ACOXL, STXBP6, MS4A3, STK24, REG1A, LUZP2, RCBTB1, SLCO5A1, SAMTOR, DAAM1, DDX60L, CHORDC1, MEF2A, TLR8, RALYL, TERF1, FAM170A, NTRK2, CSMD1, COL25A1, KCNH8, RTL1, EVI5, SLCO3A1, TNFAIP6

Column: 41380_2021_1097_MOESM16_ESM.xlsx-genes_results-Unnamed_4
Caption: Supplementary Table S13
Genes (71): NOX4, HSD17B4, EBF3, COX7A2L, MTA3, MAN1A1, PRICKLE2, NPAS3, CREB5, MAGI2, MCTP2, CUZD1, TAPT1, COL25A1, CTNNAL1, OXER1, MAGEA11, UBL3, CYP2C9, UNC5C, SLC14A2, TCF15, RUNX1, NRXN1, SRPX, CYP2C18, MYO16, PTPRT, TERF1, CAMTA1, TNFAIP8, MS4A3, FAM170A, FAM24B, DGKB, CSMD1, DCC, LUZP2, DAAM1, NR3C2, SMG1, PARP8, DAB1, C10orf88, KCNG3, GCOM1, POU6F2, ARHGAP22, CALD1, GDNF, CWC15, PGLYRP4, IDS, IGSF1, KCNH8, EML4, CDH13, COL27A1, SAMD12, HAAO, EYS, FRMPD4, CDKL5, CHAT, SOBP, SETBP1, SLC13A3, OR5I1, CNTNAP5, KDM4D, CCDC39

Column: 41380_2021_1097_MOESM16_ESM.xlsx-genes_results-Unnamed_5
Caption: Supplementary Table S13
Genes (156): NELL1, UFD1, EXOC4, SYNE1, BRSK2, REG1A, HLCS, CTNNAL1, THEMIS, MAGI3, IGSF1, UTRN, FAM24B, MYPOP, CUZD1, GFI1, ZBTB20, RFLNA, GNAO1, VPS8, BCAT1, OSBPL6, RIPOR2, GJA1, PMM2, PLEKHG2, WDR93, WDSUB1, NPFFR1, KCNMA1, MCPH1, NXN, LGALS2, SYTL3, CCDC148, KCNS3, CREB5, RGS7, C10orf88, VWA5A, DMD, ARL6IP1, NOS1, ADGRD1, CRB1, TFF3, AK3, CD300LB, SLC23A2, PLCB4, PPP1R9A, C4orf50, EBF3, DAAM1, MACF1, POMT2, PTPN22, RXRG, EMP3, DCLRE1B, PDE4D, ITPR2, SLCO5A1, AP4B1, GABRA4, GULP1, RAMP1, TMOD2, FAM107B, ABCC4, ABCG1, ZNF385D, RAB3IL1, RALYL, FSCB, ABHD2, PTPRN2, OTOA, WDR87, UNC5C, MYLIP, SYT2, NTSR1, EVI5, MACROD2, RSBN1, KCNH8, AVEN, LRTM1, DLG2, SLC17A8, CHST9, MPRIP, PRKN, PLXNA4, PRICKLE2, CHRM3, COL2A1, UGDH, SVIL, DLGAP2, FGD3, MTPAP, ITGAV, HABP2, SLCO3A1, FARP1, FMNL2, SLIT1, BMP7, PPM1J, TP53INP1, FRMD4A, MYO7A, PIK3R1, FRMPD4, C22orf39, CLDN5, DDX60L, CTNNA3, STK24, LRP1B, HPCAL1, ESRRG, MKLN1, IGSF8, CDH13, CLMN, GDNF, UBL3, SRPX, TASL, OSBPL10, LIPC, UBR4, PPFIBP1, NPS, PRKG1, SIPA1L3, DRP2, KDM4C, MYH14, MOV10, DIPK1A, EGFL6, SHH, CALD1, TBC1D1, RHOC, LRRTM3, RSPO1, PARL, HIRA, FIP1L1, TMEM143, PCSK2

Column: 41380_2021_1097_MOESM16_ESM.xlsx-genes_results-Unnamed_6
Caption: Supplementary Table S13
Genes (28): GTF2H3, SH2B3, DDX55, CSRNP1, CNTLN, TMEM116, SGCZ, TAFA2, TCTN2, TMEM132C, MAPKAPK5, TMED2, LSAMP, ATP6V0A2, PHETA1, OCM2, ACAD10, TMEM168, PAM, ALDH2, PTPN11, PGRMC2, CUX2, ATXN2, GIN1, MATN3, GPA33, WDR35

Column: 41380_2021_1097_MOESM10_ESM.xlsx-fintable-Unnamed_1
Caption: the Self-awareness, Self-control, and Emotional Reactivity networks, respectively (Supplementary Table S1, and Figs. S2, **S3**)  Supplementary Table S3
Genes (541): SUSD4, VWA5A, SCRIB, MYO7B, EML1, TMED8, PPARGC1A, SIDT1, FAM107B, GABRA4, MOCS1, NTSR1, SPANXA1, AUTS2, TTLL11, MYLIP, KDM4C, THAP8, TCF15, PAPPA2, KCNG3, DPYD, NPAS3, OXER1, TLR8, NR3C2, FAM24B, UBXN6, VPS8, SMG1, RGS7, ARSB, RSPO1, SPAG16, PARL, SETBP1, DMRT1, CCDC191, OR8K1, SLC6A12, ANKEF1, BRSK2, FUT9, C3orf70, HSPB6, CRB1, RPS16, OSBPL6, GCOM1, PRDM5, TMEM132C, ST20-MTHFS, CAST, GRM5, TRPM3, CHAT, GSTZ1, PRKCB, VN1R4, ELFN2, CCDC91, ASXL3, BLCAP, RIPOR2, PLEKHG2, RAB3IP, IL1RAPL1, MTMR14, STK24, MTMR12, EVI5, RBFOX1, PRKD1, RALB, NTN1, MACF1, RPH3A, PGRMC2, PROSER3, NOL8, BMP7, DDX60L, PDSS2, SLCO5A1, KCNH1, CDH13, ERICH2, ALK, DMD, NOS1AP, EBF3, BCKDHB, NTRK2, PTPN11, MYRFL, SLC36A4, OR10D3, FRMD3, SMARCC1, NECTIN1, TMEM116, MATN3, IGF1, SLC13A3, TBC1D22A, KCNS3, LSAMP, MARCHF1, UBL3, MYH13, LIN37, GULP1, KYNU, OR8J1, GFRA1, TMEM168, SVIL, SP5, CPNE2, SEC23A, SOBP, DDX55, PLCXD2, CAV2, TBCB, DAPK1, ZNF527, CSRNP1, SBSPON, PDE4D, AK3, FMNL2, PPFIBP1, ABCC4, MIA2, SHANK2, CHST9, ADARB2, PRR20E, ABHD17C, BCAT1, KLHL6, TERF1, TENM2, TNFAIP6, RPL39L, MEOX1, SNX16, IFNAR1, SAMD3, COL8A1, RBM43, REG1A, GARIN6, TOX3, DNAI4, EXOC4, PGLYRP4, ATXN1, TAFA2, SORBS1, DIPK1A, LYSMD2, UGDH, MECOM, USP10, RBMS1, OR5AL1, CLDN5, OSBPL10, CELF2, UBR4, SYTL3, MYZAP, LRTM1, ACAD10, LRRTM3, LIPC, ABTB3, NPS, MMP14, CSMD1, CTNNA3, SORBS2, ZNF540, MCPH1, TMED2, EML4, PMM2, NALF2, C10orf88, SLC35B3, OR51D1, PRKN, CYSLTR1, NAA50, ZNF792, NDUFAF6, ZNF30, SUGCT, CREB5, EMC1, PSENEN, SOSTDC1, ITGAV, CUX2, IQSEC3, FIP1L1, SRL, MKLN1, CRMP1, SLC35D1, OR8U3, RTL1, FGF12, TMOD2, FHIT, DAB1, FRMPD4, WDSUB1, MYO7A, LGALS2, SRD5A2, UNC13C, RFLNA, CD247, WDR93, NXN, ASTN2, COL25A1, TTC28, CCDC39, SGIP1, ALDH4A1, DCC, CHRM3, SHISA5, MTUS2, PAM, TGM3, UPK1A, CTNNAL1, HBG2, HIRA, NPSR1, SLC17A8, ACOXL, KCNB1, NEDD4, TAPT1, PHETA1, COX6B1, PTPN22, CCDC148, SAMTOR, MAGEA11, TRAPPC6B, TGFBR3, MEF2A, CACNA1I, CWC15, CAMTA1, PTPRT, UNC5C, IARS1, DLGAP2, FTMT, CD300LB, SIPA1L3, FAM170A, PLXNA4, STXBP6, ARMC3, HABP2, U2AF1L4, PARP8, ESRRG, ADGRG6, PTPRD, TBC1D1, MAPKAPK5, PARK7, GJA1, EMP3, SUPT5H, SYT2, ATP6V1A, OR5AS1, F13A1, ATP6V0A2, SMIM31, FPR2, SLC2A9, MACROD2, CALD1, SYNE1, IDS, DAAM1, MAGI3, KCNIP4, RPS6KA2, ARHGAP22, RAPGEF4, PRKCE, RPL6, ABCG1, RAB3IL1, PRICKLE2, ZFP30, TAB3, NMI, MPRIP, LRRC72, C22orf39, SSUH2, COL23A1, FARP1, SRPX, FTO, CUZD1, DUSP29, CAMK1D, GDNF, LRRD1, KDM4D, PAPPA, ARHGAP33, ATP2C2, TRIOBP, SHISA6, COL6A3, CPNE9, LRRC8C, ASIC2, TMEM9, LUZP2, RCBTB1, PCDH15, HLCS, TMEM245, RIMBP2, FSCB, NOS1, TP53INP1, CARMIL1, PTPRN2, MTA3, HPCAL1, OR5F1, C1orf141, PIK3R1, RHOC, PID1, YIF1B, MYO5B, ALDH2, OR8K3, OR5T3, MCEE, SUN1, GUCY2F, ZNF573, SLC14A2, DMRT3, MYO16, PLAC1, IGSF8, MCTP2, ABCB7, SLC22A23, EFCAB10, DGKB, AP4B1, PTPRK, ITPR2, C4orf50, LGR6, POMT2, RELN, MTPAP, GPAM, DLG2, ZNF793, FGD3, PLAGL1, PTPRS, PDE4B, GIN1, PLEK, RGS13, CNTNAP5, PCSK2, RIPPLY3, NOX4, LINGO2, KSR2, RALYL, WDR87, MAOA, PRKG1, MIER1, SLC44A5, ERC2, RSBN1, NAA25, ZNF571, GFI1, CYP2C18, PDZD2, OR51E1, EGFL6, UMAD1, KCNMA1, FAAH2, CHORDC1, UBAC2, CTTNBP2, HSD17B4, CEP85L, PPP1R9A, COX7A2L, GAD1, SAMD8, WDR35, MS4A3, VN1R2, CNTLN, PARD3B, EFCAB14, HECTD4, CLMN, ADGRD1, TFF3, KCNH8, ZNF385D, KIAA1549L, CACNB2, ENTPD1, NELL1, ATXN2, POU2F1, PHLDB2, SHH, CACNB4, UTRN, COL2A1, CIAPIN1, HAAO, SLCO3A1, ZNF565, CENPP, PIP4K2A, ZBTB20, COL27A1, HHLA2, ITIH6, SGCZ, DLL3, PNCK, EOGT, CDH5, TNFAIP8, POU6F2, EYS, GPA33, XDH, CFAP54, ABHD2, CDKL5, NBPF3, UTP25, LMNTD1, MOV10, DCLRE1B, MTHFS, UFD1, TMEM143, SLIT1, WDR62, IGSF1, MGAT3, RAPGEF5, OTOA, SKAP2, NPFFR1, FAM221A, RXRG, KCNK6, MYPOP, PPM1J, IL15RA, KIF16B, ANKS1B, TENM4, BBS9, IWS1, HBE1, TCTN2, GLRA2, CXADR, LRRK2, MAGI2, MYH14, LRMDA, SAMD12, PPIP5K2, RUNX1, OR5I1, AVEN, MAN1A1, LVRN, TASL, THEMIS, NAALAD2, LRP1B, RAMP1, GTF2H3, CPED1, NRXN1, ROBO2, PDGFB, NEDD1, SH2B3, ARL6IP1, ECM2, HHAT, FRMD4A, PLCB4, LMCD1, CDC45, PIWIL2, DDRGK1, SLC23A2, OCM2, SEMA6D, DRP2, GNAO1, ZNF385B, KCTD1, FPR1, CYP2C9
